Gene lists read by software from the paper's tables and supplementary files (Rummagene). Names were converted to human gene symbols, whatever the organism studied; row order is not kept.

Genes (352): A1CF, ABCC6, ABHD11, ACAA1, ACAA2, ACAT1, ACSM2A, ADAMTS16, ADH6, AFP, AGPAT2, AGPAT3, AGT, AIG1, AK4, AKR1C3, ALDH1A1, ALDH6A1, ALDOC, AMACR, AMN, ANXA4, APOA1, APOE, APOM, ARHGAP18, ARHGDIG, ARID3A, ASAH1, ASRGL1, ASS1, ATOX1, ATP1B1, ATP6V1F, AVP, B4GALT1, B4GALT5, BHMT, BICC1, BIN1, BKGD, BNIP3, BPHL, BSG, C12orf75, C19orf33, C1QTNF12, C1QTNF3, C1orf210, CALM1, CALM3, CAMK2D, CAPN12, CARMIL1, CCDC198, CCN1, CCNB1IP1, CCNG1, CD24, CD63, CDH6, CDHR5, CDKN1C, CEBPD, CHCHD10, CHPT1, CIDEB, CISD1, CITED2, CKB, CLDN10, CLDN3, CLDN4, CLDN7, CLEC18A, CLEC18B, CLIC1, CLRN3, COBL, CPM, CRYL1, CST3, CTDSPL, CUBN, CYB5A, CYB5R3, CYBA, CYP27A1, CYS1, CYSTM1, DAB2, DBI, DBNDD1, DDT, DECR2, DHCR24, DIO1, DNPH1, DPEP1, DPP4, DPYS, DSEL, DST, EBP, ECI2, EDIL3, EGR1, EIF1, ENTPD5, EPCAM, EPHX2, EPS8, EPS8L2, ERBB3, ETFB, ETHE1, EZR, F10, FABP1, FABP3, FAHD1, FAM107B, FAM20C, FARP1, FGFR3, FLRT3, FMO1, FOXC1, FTCD, FTH1, FTL, FXYD1, FXYD2, GAL3ST1, GALM, GATM, GCHFR, GFER, GIPC2, GK, GLS, GLTPD2, GLUD1, GLYATL1, GPX3, GPX4, GSN, GSTK1, GSTP1, HADHA, HDHD3, HES1, HEXB, HGD, HINT1, HLA-C, HNF1B, HNF4A, HNF4G, HPN, HSPE1, IER2, IL32, IMPA2, IRX3, ITGB8, ITM2B, ITPRID2, JUN, JUND, KCNJ15, KGD4, KIF12, KIF21A, KLF2, KLF6, KLK1, LAMTOR5, LAPTM4A, LDHB, LGALS2, LGMN, LRP2, LRRC19, LRRK2, LTC4S, MACIR, MAPRE2, MARVELD3, MDH1, METTL9, MGST2, MGST3, MIA2, MITF, MME, MPC2, MPST, MSMO1, MSRB1, MSRB2, MST1, MT1E, MT1F, MT1G, MT1H, MT1M, MT1X, MT2A, MYO6, MYO7B, NET1, NEU1, NHERF1, NIT2, NPC2, NQO2, ODC1, OSBPL8, PBLD, PCSK1N, PDGFA, PDGFRA, PDZK1, PEPD, PGAM2, PGPEP1, PHYHIPL, PIK3R3, PKP4, PLAAT3, PLAGL1, PLEKHA1, PLEKHJ1, PLIN2, PLPP1, PMM1, PNP, POMC, PPA1, PPFIBP1, PPP1R14C, PPP1R16A, PPP1R1A, PRDX1, PRELID1, PRKAA2, PRKAR1B, PRR13, PRRX1, PRSS8, PSAT1, PSPH, PTGR1, RAB29, RAB3IP, RALYL, RBM47, RBPMS, RGS14, RGS9, RHOA, RHOB, RHOBTB1, RHOC, RIDA, RNF130, RNF181, RNF5, RTN4, S100A10, SCRN2, SDC4, SDCBP, SEMA3D, SEMA5A, SEMA6A, SERPINE2, SERPINF1, SERPINI1, SESTD1, SETD3, SIGIRR, SLC13A1, SLC16A4, SLC25A1, SLC25A36, SLC27A2, SLC30A1, SLC34A1, SLC35D2, SLC37A4, SLC39A4, SLC39A5, SLC3A1, SLC40A1, SLC44A4, SLC4A4, SLC51B, SLC5A8, SMIM1, SMIM24, SMS, SORBS2, SORBS3, SOX4, SPAG9, SPINT1, SPP1, SQSTM1, SSTR2, STAT1, STOM, STRADB, STX3, SULT1E1, TCEA3, TECR, TFPI, TGIF1, TINAG, TMBIM6, TMEM150A, TMEM176A, TMEM176B, TMEM256, TMSB10, TNFRSF12A, TNFSF12, TPD52L1, TPM3, TRAP1, TSPAN1, TSPAN12, TUBB4B, TXN, TXNDC17, UGCG, UGT2B7, UGT3A1, UGT8, UNC119, USH1C, VAT1, VCAN, VIL1, VMP1, VTN, WASHC4, ZDHHC14, ZDHHC9, ZNF704
Column: NIHMS1634620-supplement-4.xlsx-Cluster_8-gene
Caption: major nephron cell types in all organoid conformations (Figure 5E–F, Extended Data Figure 6D–E, **Supplementary Table 4**)

Genes (31): ALCAM, C1QTNF4, CADM1, CDC42EP5, CLDN11, CNMD, COL11A1, COL2A1, COL5A2, COL9A1, COL9A2, IL11RA, LIMCH1, MIA, OAF, PCOLCE, PKIB, POSTN, PSMG1, SEMA6A, SFRP2, SLITRK5, SORBS2, SOX5, SOX6, SOX9, SPATS2L, USH1C, VIM, WFDC2, ZNF503
Column: NIHMS1634620-supplement-5.xlsx-Cluster_0-Unnamed_0; NIHMS1634620-supplement-5.xlsx-Cluster_0-gene
Caption: the stromal cells present within all organoid conformations revealed 10 distinct clusters (Figure 5C, **Supplementary Table 5**)

Genes (73): ADAMTS6, ADGRL2, ANOS1, B3GLCT, BASP1, BOC, CAPN6, CBLN2, CD24, CFH, CNTN4, COL1A2, CRABP1, CRLF1, CSRP2, CXCL12, DACT1, DLX5, DSEL, EBF3, EPB41L2, ETV1, FILIP1L, FZD8, GAS2, GNAS, GNG11, GRP, HAND1, HGF, HOXA9, HOXD9, IFI44L, IGFBP2, IGFBP5, IRS2, JARID2, KCTD12, KIFAP3, LHX9, LRIG3, LRRC4C, MAB21L1, MAB21L2, MECOM, MEIS1, MPPED2, OGN, OPRK1, OSR1, PALMD, PCDH10, PEG10, PKDCC, PRRX1, PTGR3, RASL11B, RND3, SCX, SERTAD4, SETBP1, SHISA3, SHOX2, SLCO3A1, SPOCK1, SPRY2, TAFA2, TES, TFAP2A, TMEM163, TMEM59L, TSHZ2, ZFHX4
Column: NIHMS1634620-supplement-5.xlsx-Cluster_1-Unnamed_0
Caption: the stromal cells present within all organoid conformations revealed 10 distinct clusters (Figure 5C, **Supplementary Table 5**)

Genes (74): ADAMTS6, ADGRL2, ANOS1, B3GLCT, BASP1, BOC, CAPN6, CBLN2, CD24, CFH, CNTN4, COL1A2, CRABP1, CRLF1, CSRP2, CXCL12, DACT1, DLX5, DSEL, EBF3, EPB41L2, ETV1, FILIP1L, FZD8, GAS2, GNAS, GNG11, GRP, HAND1, HGF, HOXA9, HOXD9, IFI44L, IGFBP2, IGFBP5, IRS2, JARID2, KCTD12, KIFAP3, LHX9, LRIG3, LRRC4C, MAB21L1, MAB21L2, MECOM, MEIS1, MPPED2, OGN, OPRK1, OSR1, PALMD, PCDH10, PEG10, PKDCC, PRRX1, PTGR3, RASL11B, RND3, SCX, SERTAD4, SETBP1, SFRP2, SHISA3, SHOX2, SLCO3A1, SPOCK1, SPRY2, TAFA2, TES, TFAP2A, TMEM163, TMEM59L, TSHZ2, ZFHX4
Column: NIHMS1634620-supplement-5.xlsx-Cluster_1-gene
Caption: the stromal cells present within all organoid conformations revealed 10 distinct clusters (Figure 5C, **Supplementary Table 5**)

Genes (63): ANGPTL1, ANGPTL4, APOE, BMP5, CD81, CNTN1, COL3A1, COL6A3, COL9A3, CPB1, CRISPLD1, CYTL1, DKK1, EBF2, EDNRA, EPHA3, FABP7, FIBIN, FN1, FOXD1, HEY1, HMGN3, HOXC9, ID1, ID2, ID3, IFI27L2, IFITM2, IFITM3, IGFBP4, ISLR, MAFB, MEF2C, METRN, MSX1, NFIA, NICOL1, NR2F1, PDGFRA, PDZRN4, PIEZO2, PMP22, POMC, PPIC, PRKG1, QPRT, RHOJ, RHOU, S100A13, SCRG1, SEMA5A, SMIM32, SNAI2, SPARCL1, SULF1, THSD4, TWIST1, TXNIP, VCAN, ZIC1, ZIC2, ZIC4, ZNF106
Column: NIHMS1634620-supplement-5.xlsx-Cluster_10-Unnamed_0
Caption: the stromal cells present within all organoid conformations revealed 10 distinct clusters (Figure 5C, **Supplementary Table 5**)

Genes (75): ANGPTL1, ANGPTL4, APOE, BMP5, CD81, CNMD, CNTN1, COL2A1, COL3A1, COL6A3, COL9A1, COL9A2, COL9A3, CPB1, CRISPLD1, CYTL1, DKK1, EBF2, EDNRA, EPHA3, FABP7, FIBIN, FN1, FOXD1, HMGN3, HOXC9, ID1, ID2, ID3, IFI27L2, IFI44L, IFITM2, IFITM3, IGFBP4, ISLR, LIMCH1, MAB21L2, MAFB, MEF2C, METRN, MSX1, NFIA, NICOL1, NR2F1, OAF, OGN, PCOLCE, PDGFRA, PDZRN4, PIEZO2, PMP22, POMC, PPIC, PRKG1, QPRT, RHOJ, RHOU, S100A13, SCRG1, SEMA5A, SMIM32, SNAI2, SOX6, SOX9, SPARCL1, SULF1, THSD4, TWIST1, TXNIP, VCAN, VIM, ZIC1, ZIC2, ZIC4, ZNF106
Column: NIHMS1634620-supplement-5.xlsx-Cluster_10-gene
Caption: the stromal cells present within all organoid conformations revealed 10 distinct clusters (Figure 5C, **Supplementary Table 5**)

Genes (64): ADCYAP1, ALKAL2, AMOT, ATP2B1, CAMK2N1, CITED1, CNKSR2, CNTNAP2, COXFA4, EGR1, ELAVL2, FAT1, FGF7, FLRT3, FOS, FSTL5, FTH1, FTL, GPC6, GSC, HAND2, HOXC11, ITM2A, JUNB, LBX1, LIMA1, LRRN3, MAP1B, MAST4, MET, MID1, MLLT11, NAV3, NFE2L2, NQO1, NTM, ODC1, PCDH17, PDGFC, PDLIM5, PHLDA1, PITX2, PRDX1, PTPN14, RFLNB, RGCC, ROBO1, RSPO3, SIX1, SIX2, SLC8A1, SNTG1, SOX4, SPRY1, ST8SIA4, SVIL, TAC1, TCF7L2, TKT, TMSB4X, TUBA1A, TXNRD1, UCHL1, WASF3
Column: NIHMS1634620-supplement-5.xlsx-Cluster_2-Unnamed_0
Caption: the stromal cells present within all organoid conformations revealed 10 distinct clusters (Figure 5C, **Supplementary Table 5**)

Genes (65): ADCYAP1, ALKAL2, AMOT, ATP2B1, CAMK2N1, CITED1, CNKSR2, CNTNAP2, COXFA4, EGR1, ELAVL2, EPHA3, FAT1, FGF7, FLRT3, FOS, FSTL5, FTH1, FTL, GPC6, GSC, HAND2, HOXC11, ITM2A, JUNB, LBX1, LIMA1, LRRN3, MAP1B, MAST4, MET, MID1, MLLT11, NAV3, NFE2L2, NQO1, NTM, ODC1, PCDH17, PDGFC, PDLIM5, PHLDA1, PITX2, PRDX1, PTPN14, RFLNB, RGCC, ROBO1, RSPO3, SIX1, SIX2, SLC8A1, SNTG1, SOX4, SPRY1, ST8SIA4, SVIL, TAC1, TCF7L2, TKT, TMSB4X, TUBA1A, TXNRD1, UCHL1, WASF3
Column: NIHMS1634620-supplement-5.xlsx-Cluster_2-gene
Caption: the stromal cells present within all organoid conformations revealed 10 distinct clusters (Figure 5C, **Supplementary Table 5**)

Genes (91): AKIRIN2, ANKRD50, APLP2, ASAH1, ATG3, BAZ2B, BCHE, BST2, CADPS2, CCDC80, CDH2, CDK14, CDKN1C, CITED2, CLIC1, CPNE3, CRABP2, CRIP2, CTNNB1, CUX1, DEGS1, FOXC2, FOXP1, GATA3, GPC3, GSTP1, GSTT2B, GYPC, GZMM, HEY1, HOXA10, HOXA11, HOXD11, ID4, IER2, IGDCC3, KCNJ2, LBX2, LGR5, LIM2, LIMD2, LUZP2, LYPD1, MAF, MAN2A1, MEIS2, MOXD1, MSTN, NDNF, NEFL, NEFM, NKAIN3, NLRP1, NOVA1, NPTX2, NR2F2, NRP1, NRP2, OLFML2B, PARP1, PCSK1N, PDGFA, PLCB1, POU4F1, RALGPS2, RAP1B, RBP1, RDH10, RIMS2, RPAIN, S100A11, SAMD11, SCG5, SELENOP, SEMA3D, SERPINI1, SIM2, SKP1, SLC44A1, SMAD9, SNCA, SSBP4, TAX1BP1, TLE4, TM7SF2, TMEM108, TMEM121, TMEM205, TUBB2B, YBX3, ZEB2
Column: NIHMS1634620-supplement-5.xlsx-Cluster_3-Unnamed_0
Caption: the stromal cells present within all organoid conformations revealed 10 distinct clusters (Figure 5C, **Supplementary Table 5**)

Genes (114): AKIRIN2, ANKRD50, APLP2, ASAH1, ATG3, ATP2B1, BAZ2B, BCHE, BST2, CADPS2, CAMK2N1, CCDC80, CDH2, CDK14, CDKN1C, CITED2, CLIC1, CNTNAP2, CPNE3, CRABP2, CRIP2, CTNNB1, CUX1, DEGS1, EGR1, FLRT3, FOS, FOXC2, FOXP1, GATA3, GPC3, GSTP1, GSTT2B, GYPC, HEY1, HOXA10, HOXA11, HOXD11, ID2, ID4, IER2, IGDCC3, KCNJ2, LBX1, LBX2, LGR5, LIM2, LIMD2, LRRN3, LUZP2, LYPD1, MAF, MAN2A1, MAP1B, MEIS2, MET, MOXD1, MSTN, NDNF, NEFL, NEFM, NKAIN3, NLRP1, NOVA1, NPTX2, NR2F1, NR2F2, NRP1, NRP2, ODC1, OLFML2B, PARP1, PCDH17, PCSK1N, PDGFA, PDGFC, PITX2, PLCB1, POU4F1, PTPN14, QPRT, RALGPS2, RAP1B, RBP1, RDH10, RIMS2, RPAIN, S100A11, SAMD11, SCG5, SELENOP, SEMA3D, SERPINI1, SIM2, SIX2, SKP1, SLC44A1, SLC8A1, SMAD9, SNCA, SSBP4, TAC1, TAX1BP1, TLE4, TM7SF2, TMEM108, TMEM121, TMEM205, TUBA1A, TUBB2B, VCAN, YBX3, ZEB2, ZNF503
Column: NIHMS1634620-supplement-5.xlsx-Cluster_3-gene
Caption: the stromal cells present within all organoid conformations revealed 10 distinct clusters (Figure 5C, **Supplementary Table 5**)

Genes (299): ALYREF, ANAPC11, ANLN, ANP32B, ANP32E, ARHGAP11A, ARL6IP1, ASF1B, ASPM, ATAD2, ATAD5, AURKA, AURKB, BANF1, BAZ1B, BIRC5, BLM, BRCA1, BRCA2, BRIP1, BUB1, BUB1B, BUB3, C21orf58, CALM2, CAPG, CARHSP1, CBX5, CCDC14, CCDC34, CCNA2, CCNB1, CCNB2, CDC20, CDC25C, CDCA2, CDCA3, CDCA4, CDCA5, CDCA8, CDK1, CDK4, CDK5RAP2, CDKN3, CDT1, CENPA, CENPE, CENPF, CENPH, CENPK, CENPL, CENPM, CENPN, CENPU, CENPV, CENPW, CEP135, CEP55, CEP78, CHAF1A, CHEK1, CIP2A, CIT, CKAP2, CKAP2L, CKAP5, CKS1B, CKS2, CLSPN, CMC2, COMMD4, COX17, COX8A, CPAP, CSE1L, CTCF, DBF4, DDT, DDX39A, DEK, DEPDC1, DHFR, DIAPH3, DLGAP5, DNAJC9, DNMT1, DSN1, DTL, DTYMK, DUT, E2F7, E2F8, ECT2, EMP2, ERH, ESCO2, EXOSC9, EZH2, FABP5, FAM111A, FANCD2, FANCI, FBLN1, FBXO5, FDPS, FEN1, FOXM1, G2E3, GAPDH, GGH, GINS2, GMNN, GTSE1, H1-1, H1-10, H1-2, H1-3, H1-4, H1-5, H2AC11, H2AC12, H2AC20, H2AX, H2AZ1, H2AZ2, H2BC9, H3C2, H4C3, HAT1, HELLS, HIRIP3, HJURP, HMGB1, HMGB2, HMGB3, HMGN1, HMGN2, HMGN5, HMGXB4, HMMR, HNRNPA2B1, HNRNPAB, HNRNPD, HNRNPR, HSP90AA1, IDH2, IFT25, INCENP, ITGB3BP, JPT1, KIF11, KIF14, KIF15, KIF18A, KIF20A, KIF20B, KIF22, KIF23, KIF2C, KIF4A, KIFC1, KNL1, KNSTRN, KPNA2, KPNB1, LBR, LIG1, LMNB1, LMNB2, LSM3, LSM4, LSM5, MACROH2A1, MAD2L1, MAGOHB, MCM10, MCM7, MELK, MGME1, MIS18A, MIS18BP1, MKI67, MMS22L, MND1, MRPL51, MXD3, MYBL2, MZT1, NASP, NCAPD2, NCAPG, NCAPG2, NCAPH, NDC80, NEIL3, NEK2, NSD2, NSMCE4A, NT5DC2, NUCKS1, NUDT1, NUF2, NUP62, NUSAP1, ORC6, PA2G4, PARPBP, PBK, PCLAF, PCNA, PHF19, PHGDH, PIF1, PIMREG, PKM, PLK1, POLD3, POLR2J, PRC1, PRKDC, PRR11, PSIP1, PSMC3, PSRC1, PTGES3, PTMA, PTN, PTTG1, PXMP2, RACGAP1, RAD21, RAD51AP1, RAN, RANBP1, RFC1, RFC2, RFC3, RFC4, RHEB, RPA3, RPL39L, RRM1, RRM2, RTKN2, SAE1, SEPTIN10, SGO1, SGO2, SIVA1, SKA1, SKA2, SKA3, SMC1A, SMC2, SMC3, SMC4, SNRPB, SNRPD3, SNRPG, SPAG5, SPC24, SPC25, SPDL1, SRSF10, SRSF2, SSRP1, STMN1, SUPT16H, SVIP, SYNE2, TACC3, TIMELESS, TK1, TMEM106C, TMEM97, TMPO, TMSB15A, TOP2A, TPX2, TROAP, TTF2, TTK, TUBA1B, TUBA1C, TUBB, TUBB4B, TYMS, UBE2C, UBE2S, UBE2T, USP1, VRK1, XRCC2, XRCC5, YBX1, YEATS4, YWHAH, ZNF519, ZWINT
Column: NIHMS1634620-supplement-5.xlsx-Cluster_4-Unnamed_0; NIHMS1634620-supplement-5.xlsx-Cluster_4-gene
Caption: the stromal cells present within all organoid conformations revealed 10 distinct clusters (Figure 5C, **Supplementary Table 5**)

Genes (207): ANAPC11, ANP32A, ANP32B, ANP32E, ARHGAP11A, ARL6IP1, ASPM, ATP5F1B, AURKA, AURKB, B2M, BANF1, BIRC5, BRD8, BUB1, BUB1B, BUB3, CALM2, CALM3, CBX1, CCAR1, CCDC167, CCDC18, CCDC34, CCNA2, CCNB1, CCNB2, CCNF, CCT5, CDC20, CDC25B, CDC25C, CDCA2, CDCA3, CDCA8, CDK1, CDK5RAP2, CDKN3, CENPA, CENPE, CENPF, CENPN, CENPW, CEP55, CEP70, CIT, CKAP2, CKAP2L, CKAP5, CKS1B, CKS2, CNIH4, CNTRL, COX8A, DBF4, DCTN3, DDAH2, DDX39A, DEK, DEPDC1, DIAPH3, DLGAP5, DTYMK, DYNLL1, ECI2, ECT2, EIF4G2, EMC9, ENY2, FBLN1, FKBP2, FOXM1, G2E3, GAS2L3, GLRX5, GNG5, GPSM2, GTSE1, H1-10, H2AJ, H2AX, H2AZ1, H2AZ2, HDGF, HJURP, HMGB1, HMGB2, HMGB3, HMGN1, HMGN2, HMGN3, HMMR, HNRNPA2B1, HNRNPH3, HNRNPM, HNRNPR, HP1BP3, HSP90B1, ILF2, IMMP1L, INCENP, IQGAP3, ITGB3BP, JPT1, KIF11, KIF14, KIF15, KIF18A, KIF20A, KIF20B, KIF22, KIF23, KIF2C, KIF4A, KIF5B, KIFC1, KMT5A, KNL1, KNSTRN, KPNA2, LBR, LDHA, LGALS1, LMNB1, LMNB2, LSM3, LSM4, LSM5, MAD2L1, MARCKS, MDH1, MIS18BP1, MKI67, MND1, MORF4L2, MRPL51, MXD3, MYEF2, MZT1, MZT2B, NCAPD2, NCAPG, NDC80, NDE1, NDUFA2, NDUFB4, NDUFC1, NEK2, NUCKS1, NUDT1, NUF2, NUSAP1, OAZ1, PHF19, PIF1, PIMREG, PLIN3, PLK1, PNRC2, PPP1R14B, PRC1, PSIP1, PSME2, PSRC1, PTGES3, PTMA, PTMS, PTTG1, RAB13, RACGAP1, RAD21, RAN, RANGAP1, RBMX, SCLT1, SFPQ, SGO1, SGO2, SKA2, SMC2, SMC4, SPC25, SPDL1, SRI, STMN1, SUN2, TACC3, TMPO, TMSB10, TMSB15A, TOP1, TOP2A, TPX2, TRIM59, TROAP, TTK, TUBA1B, TUBA1C, TUBB4B, TUBB6, UBB, UBC, UBE2C, UBE2S, UBE2T, YWHAZ, ZWINT
Column: NIHMS1634620-supplement-5.xlsx-Cluster_5-gene
Caption: the stromal cells present within all organoid conformations revealed 10 distinct clusters (Figure 5C, **Supplementary Table 5**)

Genes (201): ACAT2, ALYREF, ANKRD9, ANP32B, ASF1B, ATAD2, ATAD5, BARD1, BAZ1B, BLM, BRCA1, BRCA2, CACYBP, CARHSP1, CASP8AP2, CBX5, CCNE2, CD320, CDC45, CDC6, CDCA7, CDK4, CDT1, CENPH, CENPK, CENPM, CENPU, CENPV, CENPW, CENPX, CHAF1A, CHCHD2, CHEK1, CKS1B, CLSPN, CMSS1, CNBP, COMMD4, DBI, DCTPP1, DDT, DDX11, DEK, DHFR, DNAJC9, DNMT1, DSCC1, DSN1, DTL, DTYMK, DUT, E2F1, E2F3, E2F7, EIF4EBP1, EMP2, ENO1, ESCO2, EXOSC9, EZH2, FABP5, FAM111B, FANCI, FDPS, FEN1, GAPDH, GCHFR, GGCT, GGH, GINS2, GINS4, GMNN, H2AZ1, HAT1, HELLS, HILPDA, HMGA1, HMGB1, HMGN2, HNRNPAB, HNRNPD, HNRNPF, HSP90AA1, HSPA8, HSPD1, HSPE1, IDH2, IFT25, ITGB3BP, KNOP1, KPNB1, LDHA, LIG1, LMNB1, LSM2, LSM3, LSM4, MACROH2A1, MAD2L1, MAGOHB, MCM10, MCM2, MCM3, MCM4, MCM5, MCM6, MCM7, MIS18A, MMS22L, MND1, MSH2, MSH6, MYBL2, NASP, NDUFA6, NME1, NME4, NOP56, NPW, NT5DC2, NUCKS1, NUCLEOLIN, NUDT1, OBI1, ORC6, PA2G4, PAICS, PARP1, PAXX, PCLAF, PCNA, PGP, PHGDH, PKM, POLD3, POLR3K, POP7, PPIF, PPM1G, PRIM1, PRKDC, PRXL2A, PSIP1, PSMC3IP, PTN, PXMP2, RAD51AP1, RAN, RANBP1, RBBP4, RBBP8, RECQL, RFC1, RFC2, RFC3, RFC4, RIF1, RMI2, RPA2, RPA3, RPL39L, RRM1, RRM2, SIVA1, SLBP, SMC1A, SMC2, SMC3, SMC4, SNRNP25, SNRPB, SNRPD1, SNRPE, SNRPG, SRSF2, SRSF7, SUPT16H, SVIP, SYNE2, TK1, TMEM106C, TMEM97, TMPO, TMSB15A, TPI1, TPM3, TUBA1B, TUBB, TYMS, UBE2T, UHRF1, UNG, USP1, VRK1, WDR76, XRCC2, YBX1, YEATS4, YWHAH, ZNF93, ZWINT
Column: NIHMS1634620-supplement-5.xlsx-Cluster_6-gene
Caption: the stromal cells present within all organoid conformations revealed 10 distinct clusters (Figure 5C, **Supplementary Table 5**)

Genes (51): ANXA2, AOPEP, ARID5B, ARSJ, C12orf75, C1GALT1, C1orf53, CALD1, CCN2, CDC42EP3, CPE, DLK1, DMKN, EBF1, ELK3, ENPP2, FLNB, FOXC1, FOXP4, GALNT5, GCNT1, GPM6B, HMGA2, ITM2C, LMO4, MATN4, MDFI, MEX3B, MXRA5, NCALD, NFIB, NUAK1, PCDH18, PTH1R, PTPN2, RALYL, RARG, RFLNA, RHOBTB3, RUNX1T1, S100A10, S100A6, SAT1, SFRP1, SPINT2, TAGLN, TIMP3, TSC22D1, WNT5A, WWP2, ZFP36L2
Column: NIHMS1634620-supplement-5.xlsx-Cluster_7-Unnamed_0
Caption: the stromal cells present within all organoid conformations revealed 10 distinct clusters (Figure 5C, **Supplementary Table 5**)

Genes (77): ANXA2, AOPEP, ARID5B, ARSJ, C12orf75, C1GALT1, C1orf53, CALD1, CCN2, CDC42EP3, CNMD, CNTN4, COL2A1, COL9A1, COL9A2, COL9A3, CPE, DLK1, DMKN, EBF1, EBF3, ELK3, ENPP2, FLNB, FOXC1, FOXP4, GALNT5, GCNT1, GPC3, GPM6B, HMGA2, ITM2C, JARID2, LHX9, LMO4, MAB21L2, MATN4, MDFI, MECOM, MEX3B, MPPED2, MXRA5, NCALD, NFIB, NICOL1, NUAK1, PCDH18, PHLDA1, PMP22, POMC, PRRX1, PTH1R, PTN, RALYL, RARG, RFLNA, RGCC, RHOBTB3, RND3, RUNX1T1, S100A10, S100A6, SAT1, SETBP1, SFRP1, SFRP2, SOX6, SOX9, SPINT2, SYNE2, TAGLN, TIMP3, TSC22D1, VCAN, WNT5A, WWP2, ZFP36L2
Column: NIHMS1634620-supplement-5.xlsx-Cluster_7-gene
Caption: the stromal cells present within all organoid conformations revealed 10 distinct clusters (Figure 5C, **Supplementary Table 5**)

Genes (70): ACTA2, ACTB, ACTN1, AFF3, AKAP12, ANXA1, APP, BEX1, CCN1, COL12A1, COL1A1, COL4A1, COL4A2, CSRP1, CXXC4, DLC1, DNM3, DSP, DSTN, EMCN, FBLN5, FCGRT, FERMT2, FLRT2, FSTL1, GADD45B, HLX, HMGCS1, HTRA1, IDI1, INHBA, KRT18, MEIS3, MEOX2, MEST, MGAT4C, MSMO1, MYL12A, MYL6, MYL9, NET1, NEXN, OLFM3, OSBPL1A, PALLD, PCDH9, PCDHGA12, PDLIM2, POLR2L, PRICKLE1, RAI14, RAMP2, SEPTIN11, SERPINH1, SPARC, SYT1, TAGLN, TFPI2, THY1, TNMD, TNNI1, TPM1, TPM2, TPM4, TRIL, TXN, VCAM1, VCL, VMP1, ZYX
Column: NIHMS1634620-supplement-5.xlsx-Cluster_8-Unnamed_0
Caption: the stromal cells present within all organoid conformations revealed 10 distinct clusters (Figure 5C, **Supplementary Table 5**)

Genes (125): ACTA2, ACTB, ACTN1, ADAMTS6, ADCYAP1, AFF3, AKAP12, ALKAL2, ANGPTL1, ANXA1, ANXA2, APOE, APP, BEX1, BMP5, BST2, C12orf75, CALD1, CCN1, CCN2, CD81, CDH2, COL12A1, COL1A1, COL1A2, COL3A1, COL4A1, COL4A2, COL6A3, CRABP1, CSRP1, CTNNB1, CXCL12, CXXC4, DLC1, DLK1, DNM3, DSP, DSTN, EDNRA, EMCN, FABP5, FBLN5, FCGRT, FERMT2, FIBIN, FILIP1L, FLRT2, FN1, FSTL1, FSTL5, GADD45B, HLX, HMGCS1, HTRA1, IDI1, IFI44L, IFITM2, IFITM3, IGFBP5, INHBA, ITM2A, ITM2C, KRT18, LIMCH1, LYPD1, MAP1B, MEIS1, MEIS3, MEOX2, MEST, MGAT4C, MLLT11, MSMO1, MYL12A, MYL6, MYL9, NAV3, NEFL, NEFM, NET1, NEXN, NFIB, NPW, NR2F1, OGN, OLFM3, OSBPL1A, PALLD, PCDH18, PCDH9, PDLIM2, POLR2L, PRICKLE1, QPRT, RAI14, RAMP2, RBP1, RUNX1T1, S100A10, S100A11, SEPTIN11, SERPINH1, SFRP1, SNTG1, SPARC, SYT1, TAGLN, TFPI2, THY1, TMSB4X, TNMD, TNNI1, TPM1, TPM2, TPM4, TRIL, TSHZ2, TUBA1A, TXN, VCAM1, VCL, VMP1, ZEB2, ZYX
Column: NIHMS1634620-supplement-5.xlsx-Cluster_8-gene
Caption: the stromal cells present within all organoid conformations revealed 10 distinct clusters (Figure 5C, **Supplementary Table 5**)

Genes (49): BCHE, BST2, CAMK2N1, CCDC80, CDH2, CDKN1C, CNTNAP2, COL3A1, COL6A3, CRABP2, EDNRA, FLRT3, FOXC2, GATA3, GYPC, HEY1, HOXA11, ITGA4, KCNJ2, MAF, MAN2A1, MAP1B, MEIS2, MGST1, MSTN, NAV3, NDNF, NR2F1, NR2F2, OLFML2B, PCSK1N, PDGFC, PLCB1, QPRT, RAMP2, RBP1, RDH10, RIMS2, S100A11, SELENOP, SHISA2, SLC8A1, SNCA, SSBP4, STMN2, TXNIP, YBX3, ZFHX3, ZNF503
Column: NIHMS1634620-supplement-5.xlsx-Cluster_9-gene
Caption: the stromal cells present within all organoid conformations revealed 10 distinct clusters (Figure 5C, **Supplementary Table 5**)

Paper: PMC7855371 (part 2 of 5)
